Gene lists read by software from the paper's tables and supplementary files (Rummagene). Names were converted to human gene symbols, whatever the organism studied; row order is not kept.

Genes (291): A2ML1, ABCA4, ACSBG2, ADAD2, AGXT, AKAP1, ALDH3B1, ALDOC, ALG13, AMIGO1, AMPH, ANKRD10, ANLN, ANO1, AQP8, ARHGAP20, ARHGEF19, ATP1B2, B4GALNT3, BIN2, BMP15, BMP5, BRWD3, CACNA1B, CAPRIN2, CCDC74B, CCNB1IP1, CCNE2, CCNP, CCR4, CD276, CDC25A, CDCA7, CDH17, CDH7, CDT1, CEP57, CFAP58, CFC1, CHIA, CIBAR2, CIDEA, CIDEC, CILP2, CIROZ, CKB, CLCN1, CNOT1, CNTN4, COL19A1, COPS7B, CREBBP, CRMP1, CSRP2, CYP27B1, CYP7A1, DAB2, DCLK2, DDX43, DHRS12, DIDO1, DIPK2A, DIRAS2, DNAH11, DNAH2, DNAH5, DNAH9, DNAJC10, DPP10, DPP3, DSG2, DTL, ECT2, EHD1, EIF4E1B, ELAVL2, EPHA10, EPHA3, EPHA7, ETFBKMT, FABP4, FADS2, FAM107B, FAM110B, FAM187A, FBXO15, FETUB, FEZF1, FGA, FIGLA, FKBP15, FMN2, FOXH1, FOXM1, FOXN4, FSCN1, FZD3, GAP43, GDF10, GDF9, GLIPR2, GNB2, GPR21, GRIP2, GUCA2A, GUCY2F, GXYLT1, HAPLN3, HCN1, HERC1, HERC6, HFM1, HPSE, HROB, IGFBP1, IGFN1, ITPRID2, KCNN2, KIF19, KIF20A, KPNA1, KPNA2, LAMP1, LAMP2, LARP6, LBH, LDHA, LHX8, LIPA, LITAF, LMLN, LMO1, LRP1B, LRP2, LRP4, LRRC18, LYZ, MAB21L2, MAP1LC3C, MAPK10, MARCKS, MB, MEGF6, MEPCE, MFSD8, MOS, MOV10L1, MUC16, MYCBPAP, MYOT, NAA40, NCAN, NECAP1, NECTIN3, NIM1K, NIPAL2, NME3, NPTX1, NQO1, NRCAM, NSD2, NTN3, NUCB2, OPLAH, OTOP2, OTOP3, OTUD7B, OTX2, PC, PCED1A, PCK1, PDZD7, PEBP4, PEG10, PEX5L, PFKL, PFKM, PGC, PIM1, PIMREG, PKD1L2, PKN2, PLEK2, PLXNA1, PPM1D, PRDM16, PRICKLE3, PRKAA2, PRMT2, PROX1, PRPS2, PSMD13, PSMD7, PTH, PTPRO, PTX4, QRICH2, RACGAP1, RAD51B, RADIL, RAE1, RAI1, RBP7, RGL1, RHCG, ROBO2, RPH3A, RRAD, RSPO2, RUNDC3B, RYR2, S100A1, SALL2, SALL4, SAP25, SCN3A, SEBOX, SEC14L1, SEC24D, SERINC4, SERPINH1, SERPINI1, SFRP1, SFRP2, SH3BGRL2, SH3RF1, SLC16A14, SLC22A2, SLC22A5, SLC25A10, SLC26A6, SLC39A10, SLC60A1, SLC6A15, SLC6A8, SLC7A2, SLCO2A1, SLX4IP, SPATA13, SPDYA, SPIRE1, SRM, STAG1, STAP2, STBD1, STRA6, STRC, STX11, SUSD5, SYBU, SYCP2L, SYNE2, SYNGR2, TBC1D15, TBPL2, TDRD1, TDRD5, TENT5C, TFRC, TKTL2, TLX3, TMEM125, TMEM201, TMEM35A, TMIGD1, TMLHE, TMPO, TNFAIP2, TNN, TOP1, TRIM35, TRIM36, TTN, UNC13C, UNC80, USH1C, VGLL4, VLDLR, VRTN, VWC2, WNT8A, ZAR1, ZDHHC11, ZIC1, ZMYND10, ZNF512B, ZP1, ZP2, ZP3, ZP4, ZPLD1
Column: 41598_2019_41457_MOESM2_ESM.xlsx-S19-Unnamed_1
Caption: assembly is estimated to being 96.1% and in that of the female 95.7% (Table **S1**)  Dataset 1

Paper: PMC6439221
